Gene lists read by software from the paper's tables and supplementary files (Rummagene). Names were converted to human gene symbols, whatever the organism studied; row order is not kept.

Genes (25): PPFIA2, ABAT, APBA1, SLC1A2, SYN2, SLC18A3, SLC5A7, ALDH5A1, PPFIA3, TSPOAP1, SLC1A1, PPFIA1, SLC1A6, SLC1A7, GLS, SLC1A3, CHAT, CASK, SYN1, LIN7B, SLC18A2, LIN7A, LIN7C, UNC13B, SYN3
Column: medi-101-e30469-s001.pdf-0-PPFIA4

Paper: PMC10980376
